Paper: PMC12796201
Source: Rummagene, which extracts columns of genes from supplementary tables. Genes are given as human symbols even where the study used another organism, and not in the table's order.

Column: 41467_2025_67105_MOESM6_ESM.xlsx-Supplemental_Figure_1-Unnamed_0
Genes (190): APOF SERPINA3 PROC CAMP B2M BCHE ORM1 CRISP3 APOL1 IGFALS CNDP1 F5 HBD CFHR4 C4BPB LTF FN1 MMRN1 C1S C1QA APCS SERPINC1 PROZ C4B PCOLCE IL1RAP AHSG SERPING1 HABP2 F2 FGG GPLD1 CST3 ADIPOQ SAA4 CHL1 DBH ITIH4 A1BG LDHB HPR A2M GGH C8A APOC2 C5 THBS1 C3 CLU PON1 PLG APOA1 QSOX1 MST1 ORM2 PCYOX1 MAN1A1 FGA CDH13 APOB PGLYRP2 APOM SPARC CDH5 C7 PLTP FLNA EFEMP1 CFHR3 JCHAIN CFP APOA2 PFN1 VWF PIGR GSN LUM GP1BA FCGBP SPP2 SELL APOH PCSK9 C8G VTN C2 C8B APOD SELENOP ALB C4BPA APOA4 LCAT C1R HRG CD5L APP TTR RBP4 LRG1 SERPINF1 MASP1 SAA1 VASN KRT1 SERPINA7 F13B F12 LYVE1 F9 AZGP1 ATRN APOC1 APOC3 PRG4 SERPINA1 APOE FBLN1 F7 AGT LBP IGFBP3 CRTAC1 FCN3 C6 CFH KNG1 CFI SERPINA6 ECM1 PPBP SHBG AMBP CD14 CPN2 CA1 CLEC3B C1RL PROS1 AFM TFRC LPA CPN1 LOC102724971 HGFAC KLKB1 LYZ SERPINF2 SERPIND1 SERPINA10 CETP CRP F10 BTD HBA1 GC CFB LGALS3BP CFHR1 GPX3 C1QB CFHR2 GP5 PON3 SERPINA4 C4A ITIH3 CFD PZP APMAP ITIH2 HP TF APOC4 FETUB TGFBI F11 CP SCGB3A1 C9 ITIH1 FCN2 CTSD ANPEP IGF2 C1QC HBB MASP2 HPX CPB2
